Gene lists read by software from the paper's tables and supplementary files (Rummagene). Names were converted to human gene symbols, whatever the organism studied; row order is not kept.

Genes (627): ABCB1 ABCG2 ABI1 ABL1 ABL2 ACKR3 ACTB ACTG1 ACVR1C ACVRL1 ADCY5 ADD1 ADD2 ADD3 ADRA2A ADRA2C ADRB2 AGER AGT AKR1C2 AKT1 AKT2 AKT3 ALB ALK ANGPT1 ANKRD10 ANKS1A ANXA1 ANXA2 APAF1 APLP2 APP AR ARHGDIA ARHGEF1 ARRB1 ARRB2 ASAP1 ASS1 ATF1 ATF2 ATF6B ATG5 ATM ATP5F1A ATP6AP2 BAD BAG1 BAG2 BAK1 BANK1 BAX BBC3 BCAR1 BCL10 BCL2 BCL2A1 BCL2L1 BCL2L10 BCL2L11 BCL2L2 BCL3 BCR BDKRB2 BID BIK BIRC2 BIRC3 BLK BLNK BMF BMX BRAF BRCA1 BTG3 BTK C1QBP CAD CALM1 CALM2 CALM3 CAMK2A CAMK2D CAMK2G CAPN2 CARD11 CASP1 CASP10 CASP2 CASP3 CASP4 CASP6 CASP7 CASP8 CASP9 CAT CAV1 CBL CBLB CCL18 CCN2 CCNB1 CCNB2 CCND1 CCND2 CCND3 CD247 CD3G CD4 CD44 CDA CDC25A CDC25B CDC25C CDC37 CDH7 CDK1 CDK16 CDK2 CDK4 CDK5 CDK6 CDK7 CDK9 CDKN1A CDKN1B CDKN2A CEBPA CEBPB CEBPE CENPA CENPB CFLAR CHEK1 CHI3L1 CHRNA1 CHUK CLTC CNP COL18A1 COL1A1 COL1A2 COL2A1 COL3A1 COL6A1 COL7A1 COPS5 CREB1 CREBBP CRK CRKL CSF1R CSF2RB CSF3 CSF3R CSK CSNK1A1 CSNK2A1 CSNK2A2 CSNK2B CTNNB1 CXCR4 CYP19A1 DAB2 DBF4 DCN DDX5 DNAJA3 DNM1 DOK1 DSP E2F1 EDN1 EDNRA EEF2K EFS EGFR EGR1 EIF2AK2 ELK1 EP300 EPOR ERBB2 ERBB3 ERBB4 ERN1 ESR1 ETS1 ETS2 ETV1 EXOSC10 EXOSC9 EZR F3 FADD FAM167A FAS FASLG FBL FCGR2B FECH FGA FGFR1 FGR FLNA FLT1 FN1 FOS FOSL2 FOXO1 FOXO3 FOXO4 FRS2 FYN GAB1 GAB2 GABRB1 GADD45A GALNT3 GAPDH GAS2 GFAP GFPT1 GHR GIT2 GJB1 GMFB GRAP2 GRB10 GRB2 GRIA1 GRIA4 GRIN1 GRIN2B GRK2 GSK3A GSK3B GSN GSTP1 H2AX HACL2 HAND1 HCK HDAC1 HES1 HIF1A HLA-DPA1 HLA-DPB1 HLA-DQB1 HLA-DRA HLA-DRB1 HMGA2 HMGN1 HMGN2 HMOX1 HNRNPA2B1 HNRNPD HRAS HRK HSF1 HSP90AA1 HSP90AB1 HSPA1A HSPA1L HSPA2 HSPA4 HSPA5 HSPA6 HSPA8 HSPA9 HSPB1 HSPB8 HSPD1 IFNAR1 IFNG IGF1R IKBKB IKBKG IKZF3 IL10 IL13 IL1B IL1R1 IL1RN IL2RA IL2RB IL4 IL5 IL6 IL6ST INPP5D INSIG1 INSR IQGAP1 IRAK1 IRF5 IRS1 IRS2 IRS4 ISG15 ITGA5 ITGAM ITGB3 ITK JAK1 JAK2 JAK3 JAZF1 JUN JUND KAT2B KDR KHDRBS1 KIAA0319L KIT KLF4 KLF5 KLK1 KPNB1 KRT18 KRT8 LAMC2 LAT LCK LCP2 LEPR LIFR LMNA LMNB1 LRPPRC LYN MAP2K1 MAP2K4 MAP2K7 MAP3K1 MAP3K14 MAP3K3 MAP3K5 MAP3K7 MAP3K8 MAP4K1 MAPK1 MAPK10 MAPK11 MAPK12 MAPK13 MAPK14 MAPK3 MAPK4 MAPK6 MAPK7 MAPK8 MAPK9 MAPKAPK2 MAPKAPK5 MAPT MARCKSL1 MCL1 MDM2 MDM4 MEF2C MEP1B MET MGMT MMP1 MMP2 MMP9 MPO MSN MST1R MUC1 MYB MYC MYH10 MYH9 MYL6 MYLK MYOD1 NCAPG NCF1 NCF4 NCK1 NCOA1 NCOA2 NCOA3 NCOA6 NCOR2 NFATC1 NFATC4 NFE2L2 NFKB1 NFKB2 NFKBIA NFKBIB NFKBIE NLRC4 NLRP1 NOD1 NOD2 NOL3 NONO NOS1 NOS2 NOTCH4 NPM1 NPR1 NR3C1 NR4A1 NRGN NRP1 NTRK1 NUCLEOLIN NUPR1 PAG1 PAK1 PARP1 PCNA PDGFB PDGFD PDGFRA PDGFRB PDPK1 PEA15 PECAM1 PIK3CG PIK3R1 PIK3R2 PIM1 PIN1 PLA2G4A PLCG1 PLCG2 PLEK PMAIP1 PML POU2F1 PPARA PPCDC PPM1B PPP1CA PPP1CC PPP1R1B PRKACA PRKACB PRKACG PRKCA PRKCB PRKCD PRKCE PRKCG PRKCH PRKCI PRKCQ PRKCZ PRKD1 PRKDC PSEN1 PSEN2 PSORS1C2 PTEN PTGER4 PTGS2 PTK2 PTK2B PTP4A1 PTPN1 PTPN11 PTPN12 PTPN2 PTPN22 PTPN6 PTPRB PTPRC PTPRG PTPRJ PTPRO PXN QSOX1 RACK1 RAF1 RAPGEF1 RARA RASA1 RB1 RCAN1 REL RELA RELB REN RET RGS19 RHOA RHOB RIPK1 RIPK2 RIPK3 RPP25 RPP38 RPS27A RPS6KA1 RPS6KA2 RPS6KA3 RPS6KA5 RPS6KB2 RRP9 RUNX1 RXRA S100A4 SDC2 SERPINB2 SFPQ SFTPD SH2B2 SH3BP2 SHB SHC1 SIK1 SIRT1 SLC9A1 SMAD2 SMAD3 SMAD4 SMARCA4 SNAPC1 SNCA SNRNP70 SNRPA1 SOCS1 SOCS3 SOD2 SOS1 SOS2 SOX5 SP1 SPAG9 SPARC SPHK1 SPI1 SPTAN1 SRC SRF SRGN SRI SRXN1 STAT1 STAT3 STAT4 STAT5A STAT5B STMN1 STUB1 SYK SYN1 TAB1 TAB2 TAL1 TBK1 TCF3 TEC TERT TFPI2 TGFB1 TGFB2 TGFBR1 TGFBR2 TGFBRAP1 TGM2 THBS1 THG1L TIMM50 TIMP1 TNF TNFAIP3 TNFRSF10A TNFRSF10B TNFRSF1A TNFRSF1B TNFSF4 TNIP1 TNPO3 TNXB TOP1 TOP2A TP53 TRADD TRAF1 TRAF2 TRAF6 TRIM2 TSC1 TSC2 TSSK1B TUBA1A TUBA3C TUBA3D TUBB TUBB2B TUBB4A TYK2 UBA52 UBB UBC UBTF USP9X VAV1 VAV3 VDAC1 VDR VEGFA VIM WAS XBP1 XIAP XK XRCC6 YES1 YWHAB YWHAE YWHAG YWHAH YWHAQ YWHAZ ZAP70 ZBTB18 ZBTB20 ZC3H10
Column: 41598_2020_70280_MOESM5_ESM.xlsx-Seed_DIAMOnD_Gene-ID
Caption: seed genes was observed on the interactome of the 179 SSc-associated genes from three sources12–1**4**  Supplementary Table 4

Genes (111): ABCC8 ABL1 ABL2 ACSL4 ACY1 AHR C1QA C1QB C1QC C1R C1S CAMLG CD80 CD86 CHRM1 CHRM2 CHRM3 CHUK CNR1 CNR2 COL1A1 CSF1R DDR1 DHFR DPP4 EDNRA EDNRB EPHA2 FCGR1A FCGR2A FCGR2B FCGR2C FCGR3A FCGR3B FGF2 FGFR1 FGFR2 FGFR3 FKBP1A FLT1 FLT3 FLT4 FURIN FYN GLP1R GRIN1 GRIN2A GRIN2B GRIN2D GRIN3A GSS GUCY1A2 HMGCR HPGDS HPRT1 HRH1 HRH2 HTR2A HTR2C IKBKB IL1A IL1B IL1RN IL6R IMPDH1 IMPDH2 ITGB2 KCNJ1 KCNJ11 KDR KIT LCK LYN MMP2 MS4A1 MTOR NR1I2 NR3C1 NTRK1 P2RY12 PDE11A PDE4A PDE4B PDE4C PDE4D PDE5A PDE6G PDE6H PDGFRA PDGFRB PKIA PLAT PPARD PPARG PPIA PPIF PPP3R2 PRKAB1 PRKACA PTGER1 PTGIR PTGIS RET ROCK1 SLC5A1 SLC5A2 SLC7A11 SRC STAT5B VEGFA YES1
Column: 41598_2020_70280_MOESM3_ESM.xlsx-Summary_sort-Unnamed_7
Caption: from the literature10,16–18 and drug-target information was gathered from the DrugBank database19 (Supplementary Table **2**)  Supplementary Table 2

Genes (178): ABCB1 ABCG2 ACKR3 ACVR1C ACVRL1 ADCY5 ADD3 ADRA2A ADRA2C ADRB2 AGER AGT AKR1C2 AKT1 ALB ANGPT1 ANKRD10 ANKS1A ANXA1 ARHGEF1 ASS1 ATF6B ATG5 ATM ATP6AP2 BANK1 BAX BCL2 BCL2L1 BID BIRC2 BIRC3 BLK BTG3 CASP3 CASP9 CAT CCL18 CCN2 CCNB2 CCND2 CD247 CDA CDH7 CENPA CENPB CHI3L1 CHRNA1 COL18A1 COL1A1 COL1A2 COL3A1 COL6A1 CSF3 CXCR4 CYP19A1 DBF4 DCN EDN1 EDNRA EGFR EGR1 EXOSC10 EXOSC9 F3 FAM167A FAS FBL FECH FOSL2 GADD45A GALNT3 GAS2 GIT2 GRB10 GSTP1 H2AX HACL2 HLA-DPA1 HLA-DPB1 HLA-DQB1 HLA-DRA HLA-DRB1 HMGA2 HMGN2 HMOX1 HNRNPA2B1 HSPA2 HSPA5 IFNG IKZF3 IL10 IL13 IL1B IL1RN IL4 IL5 IL6 INSIG1 IRF5 ISG15 ITGAM JAZF1 JUN KIAA0319L KLF4 KLK1 LAMC2 LEPR LMNA MAP2K7 MGMT MMP1 MPO MUC1 NCAPG NOS2 NOTCH4 NPR1 NRP1 NUPR1 PCNA PDGFB PDGFD PIK3CG PMAIP1 PPCDC PSORS1C2 PTGS2 PTP4A1 PTPN22 QSOX1 REN RHOB RPP25 RPP38 RRP9 S100A4 SERPINB2 SFTPD SIK1 SIRT1 SMAD2 SMAD3 SNAPC1 SNRNP70 SNRPA1 SOD2 SOX5 SPARC SPHK1 SRGN SRI SRXN1 STAT3 STAT4 TFPI2 TGFB1 TGFBR1 THBS1 THG1L TIMP1 TNF TNFAIP3 TNFSF4 TNIP1 TNPO3 TNXB TOP1 TP53 TRIM2 UBTF VEGFA XBP1 ZBTB18 ZBTB20 ZC3H10 ZNF552
Column: 41598_2020_70280_MOESM2_ESM.xlsx-SSc-Gene_Symbol
Caption: overarching methodology for our data collection and proximity analysis performed was depicted in Fig. **1**  Supplementary Table 1

Paper: PMC7414841
